Source: Rummagene, which extracts columns of genes from supplementary tables. Genes are given as human symbols even where the study used another organism, and not in the table's order.

Genes (5): ACSL4, FTH1, GAPDH, MT-CO2, USP13
Column: main.nxml-Table_1-Genes

Paper: PMC11402030
